Paper: PMC9587045 (part 3 of 3)
Source: Rummagene, which extracts columns of genes from supplementary tables. Genes are given as human symbols even where the study used another organism, and not in the table's order.

Column: 41467_2022_34005_MOESM4_ESM.xlsx-SupFig5c-Unnamed_0
Genes (1154): AASS ABCC9 ACAA2 ACAT2 ACKR3 ACOT13 ACSBG1 ACSS1 ACTL6A ADAM9 ADAMTS6 ADARB2 ADCYAP1R1 ADGRV1 AFAP1 AGTRAP AIF1L AK4 AKAP1 AKAP12 ALCAM ALDH6A1 ALDH9A1 ALYREF ANK2 ANK3 ANKS1B ANLN ANOS1 ANP32B ANP32E ANTXR2 ANXA5 AP1S2 ARHGAP11A ARHGAP5 ARHGEF26 ARID5B ARL4A ARL4C ARL6IP1 ARL6IP6 ASAH1 ASCC3 ASCL1 ASIC4 ASPM ATAD2 ATAD5 ATF3 ATP1A2 ATP1B1 ATP1B2 ATP2B4 ATP6V0E1 ATRAID AURKA AURKB B2M BARD1 BASP1 BAZ1A BBC3 BBX BCAN BCHE BCL11A BCL11B BDH2 BHLHE22 BIRC5 BLM BLVRB BMP7 BMPR1B BOC BRCA1 BRCA2 BTBD17 BTG2 BTG3 BUB1 BUB1B BUB3 C11orf96 C1QL4 C1orf54 C21orf58 CA12 CA14 CA2 CACHD1 CACNA2D1 CADM1 CADM2 CADPS CALD1 CALM1 CALR CALU CAMK2B CAMK2N1 CANX CARHSP1 CAST CBFA2T2 CBLB CBLN2 CCDC18 CCDC34 CCL14 CCN1 CCN2 CCNA1 CCNA2 CCNB1 CCNB1IP1 CCNB2 CCND1 CCND2 CCNG1 CCSER1 CD63 CD81 CD99 CDC20 CDC25B CDC42EP4 CDCA2 CDCA3 CDCA4 CDCA5 CDCA8 CDH11 CDH18 CDH4 CDH7 CDH8 CDK1 CDK4 CDK5RAP2 CDK6 CDKN1C CDKN2C CDKN2D CDKN3 CDO1 CDT1 CEBPB CECR2 CELF4 CELF5 CEMIP2 CENPA CENPC CENPE CENPF CENPH CENPK CENPM CENPN CENPU CENPV CENPW CEP128 CEP152 CEP55 CETN2 CFAP126 CHAF1A CHD5 CHD7 CHEK1 CHGB CHRM3 CHST2 CHST3 CIB1 CIMAP3 CIP2A CIT CKAP2 CKAP2L CKAP5 CKB CKS1B CKS2 CLIC1 CLSPN CLU CMBL CMTM3 CNN3 CNTN1 CNTNAP2 COL4A5 COMMD4 COMT COTL1 CPE CPLX2 CRABP1 CRABP2 CRB2 CREB5 CRISPLD1 CROT CRYBG3 CSPG5 CSRP2 CST3 CTNNA1 CTNNAL1 CTNNB1 CTNND2 CTTNBP2 CXCR4 CXXC5 CYSTM1 DAB1 DACH1 DAD1 DBF4 DBI DCC DCX DCXR DDAH1 DDIT3 DDIT4 DDR1 DDX39A DECR1 DEK DEPDC1 DEPDC1B DERA DHFR DHRS3 DIAPH3 DIO3 DIPK1C DKK3 DLGAP5 DLL1 DLL3 DNAJC22 DNAJC9 DNER DNMT1 DNPH1 DOCK1 DOK5 DPP10 DPPA4 DPYSL3 DRAXIN DSEL DSN1 DTL DTX4 DTYMK DUSP4 DUT DYNLL1 E2F1 E2F2 EBF1 EBF2 EBF3 ECI2 ECT2 EDIL3 EDNRB EEF1A1 EEF1A2 EEF1B2 EEF1D EEPD1 EFNA5 EFNB2 EGR1 EGR2 EGR3 EIF3E ELAVL2 ELAVL3 ELAVL4 ELOVL6 EMP3 EN2 ENC1 ENKUR ENO1 ENPP2 EPB41 EPHA3 EPHA4 EPHA5 EPHA7 EPS8 ERBB4 ESCO2 EVA1B EVI5 EXOSC8 EXTL2 EZH2 EZR FABP5 FABP7 FAM111B FAM171B FAM181A FAM181B FAM241B FAM89A FANCI FAT1 FAT3 FBLN1 FBXO5 FDFT1 FEN1 FERMT2 FGF14 FGFBP3 FGFR1 FGFR2 FGFR3 FGFRL1 FJX1 FKBP10 FLNA FLRT3 FNDC5 FOS FOXB1 FOXD3 FOXM1 FOXP1 FOXP2 FRMD4B FRRS1L FSTL1 FTL FXYD7 FZD1 FZD2 FZD7 GABRA2 GABRB2 GAD1 GAD2 GADD45A GADD45B GADD45G GALNTL6 GAP43 GAPDH GAS2L3 GATA3 GATM GCSH GDPD2 GFRA1 GGCT GINS2 GJA1 GLIPR2 GLIS3 GLO1 GLRX GLUD1 GLUL GMNN GNAI2 GNG11 GNG12 GNG3 GNG5 GNPDA1 GOLIM4 GPC1 GPC4 GPM6B GPR137B GPRIN3 GPSM2 GPX8 GREM2 GRIA2 GRIA4 GRID2 GRIN2B GRN GSTP1 GTSE1 GULP1 GYPC H1-2 H1-3 H1-4 H1-5 H2AC6 H2AX H2AZ1 H2AZ2 H4C3 HADHB HAT1 HDGF HEG1 HELLS HES1 HES4 HES5 HES6 HIGD1A HIRIP3 HJURP HLA-A HLA-C HMGB1 HMGB2 HMGB3 HMGCR HMGCS1 HMGN2 HMMR HMOX1 HNRNPA2B1 HOMER3 HRK HSDL2 HSP90AA1 HSP90B1 HSPA1B HSPA5 HSPB1 HSPE1 ID1 ID2 ID3 ID4 IDH2 IER2 IER5 IFI16 IFI27L2 IFI44L IFI6 IFITM3 IGDCC3 IGF2BP1 IGF2BP3 IGFBP2 IGFBP5 IGFBPL1 ILDR2 ILK INA INSM1 IQGAP2 IRX1 IRX2 IRX5 ISG15 ISLR2 ITGA6 ITGB1 ITGB5 ITGB8 ITM2C IVNS1ABP JAG1 JAM2 JUN JUNB KCNN3 KIF11 KIF14 KIF15 KIF18A KIF20A KIF20B KIF22 KIF23 KIF2C KIF4A KIF5C KIF9 KIFC1 KLHDC8A KLHL35 KLK10 KMT5A KNL1 KNSTRN KPNA2 KRT10 LAMA4 LAMP1 LAMP2 LAMP5 LAPTM4A LBR LDB2 LEPROT LFNG LGR4 LHFPL6 LHX1 LHX4 LHX5 LIFR LIMA1 LIMCH1 LIN7A LIPG LITAF LIX1 LMNB1 LMO1 LMO3 LMO4 LOXL1 LPAR4 LRFN5 LRIG1 LRP10 LRR1 LRRC17 LRRC4C LRRN1 LRRN3 LRRTM3 LSM4 LSM5 LUZP2 LYPD1 MAB21L1 MAB21L2 MACIR MAD2L1 MAGI1 MAGI3 MAGT1 MANF MAP1A MAP1B MAPKAPK2 MAPT MASP1 MAZ MCAM MCM10 MCM3 MCM4 MCM5 MCM6 MCM7 MDFI MDK MDM2 MEF2C MEIS1 MEIS2 MEST METRN MFGE8 MGST1 MGST3 MIB1 MID1 MIS18BP1 MKI67 MLC1 MLF1 MLLT11 MMADHC MMS22L MND1 MOB3B MPC1 MRC2 MSH6 MSI2 MSMO1 MSN MT-ND2 MT-ND6 MT1F MT1G MT1X MT2A MTTP MXD3 MYBL1 MYBL2 MYO10 MYO1B MYT1L MZT1 NADK2 NAP1L1 NAP1L3 NASP NAV2 NAV3 NCALD NCAPD2 NCAPG NCAPG2 NCAPH NCKAP5 NDC80 NEFL NEFM NEGR1 NEK2 NEK6 NELL1 NELL2 NENF NES NETO2 NEUROD1 NEUROD4 NEUROG1 NEUROG2 NEXMIF NFE2L2 NFIA NFIB NHLH1 NHLH2 NIN NINJ1 NKAIN3 NKAIN4 NKX1-2 NKX6-1 NKX6-2 NME4 NOTCH1 NPAS3 NPC2 NPTX2 NR2F1 NR2F2 NRARP NRN1 NRP1 NRP2 NRXN1 NSG1 NSG2 NT5DC2 NTM NTN1 NTNG1 NTRK2 NTRK3 NUAK1 NUCKS1 NUDCD2 NUDT1 NUDT11 NUF2 NUSAP1 NXPH1 OAT ODC1 OIP5 OLFM1 OLFM3 ONECUT1 ONECUT2 OPHN1 ORC6 OSBPL1A OSTC PABPC1 PAG1 PAICS PARD3B PARPBP PATJ PAWR PAX6 PBK PBX1 PBX3 PBXIP1 PCBP4 PCDH10 PCDH17 PCDH18 PCDH19 PCDH7 PCDH8 PCDH9 PCLAF PCLO PCNA PCP4 PCSK1N PCSK2 PDE1A PDGFRB PDIA6 PDLIM3 PDLIM5 PDPN PDZRN4 PEA15 PEG10 PFN1 PFN2 PGAP1 PGM2L1 PHF19 PHGDH PHLDA1 PHPT1 PHYH PI15 PID1 PIF1 PIMREG PITX2 PKIA PKM PLAAT3 PLCH1 PLIN3 PLK1 PLK2 PLP1 PLPP3 PLPPR1 PLPPR5 PLTP PLXNA2 PLXNA4 PMP2 POLD3 PON2 POU2F2 POU3F2 PPDPF PPFIA2 PPP1R14C PRC1 PRCP PRDM8 PRDX1 PRDX4 PRDX6 PREX1 PRICKLE2 PRKCA PRKDC PRMT8 PROX1 PRR11 PRSS23 PRTG PRXL2A PSAT1 PSD3 PSIP1 PSRC1 PTCH1 PTMA PTN PTPN13 PTPRG PTPRZ1 PTTG1 PTTG1IP PTX3 QKI QPRT RAB13 RAB3A RAB3C RAB8B RAB9A RAC3 RACGAP1 RACK1 RAD21 RAD51AP1 RAI14 RALYL RAN RANBP1 RANGAP1 RAPGEF5 RASD1 RASGEF1B RBMS1 RBP1 RCN1 RCOR2 REEP1 REST REXO2 RFC1 RFC2 RFC4 RFTN2 RFX4 RGMA RGMB RGS20 RHBDL3 RHOA RHOC RHOU RIPOR2 RMI2 RND2 RND3 ROBO1 ROBO2 RPA2 RPA3 RPGR RPL10 RPL10A RPL11 RPL12 RPL13 RPL13A RPL18A RPL19 RPL22L1 RPL23 RPL23A RPL26 RPL27A RPL28 RPL29 RPL3 RPL30 RPL31 RPL32 RPL34 RPL35A RPL36 RPL37 RPL39 RPL4 RPL41 RPL5 RPL6 RPL7 RPL7A RPL9 RPLP0 RPLP1 RPRM RPRML RPS11 RPS12 RPS14 RPS15 RPS15A RPS18 RPS19 RPS2 RPS20 RPS21 RPS23 RPS24 RPS25 RPS27 RPS27A RPS27L RPS3 RPS3A RPS4X RPS4Y1 RPS5 RPS6 RPS7 RPS8 RPS9 RPSA RRAGD RRM1 RRM2 RSL1D1 RTKN2 RTN1 RTN4RL2 RUNX1T1 S100A13 S1PR1 SAC3D1 SACK1D SALL1 SAMD11 SAMD5 SAP30 SAPCD2 SASH1 SAT1 SC5D SCD SCD5 SCG2 SCG3 SCML4 SCN1A SCN2A SCRG1 SDC2 SDCBP SELENOP SEMA6A SEPHS1 SERF2 SERPINH1 SESN3 SEZ6L2 SFRP1 SFRP2 SGO1 SGO2 SH3BGRL SH3BGRL3 SH3BP4 SH3BP5 SHD SHOX2 SHTN1 SINHCAF SIVA1 SKA2 SLC16A1 SLC16A11 SLC17A6 SLC17A8 SLC1A2 SLC1A3 SLC25A5 SLC25A51 SLC25A52 SLC25A6 SLC2A1 SLC2A11 SLC3A2 SLC44A1 SLC7A11 SLC8A1 SLIT1 SLIT2 SLITRK5 SMC1A SMC2 SMC4 SMIM30 SMOC1 SNAP25 SNCA SNCAIP SNCG SNRPB SNTG1 SNX3 SOCS2 SOCS3 SORCS1 SOX1 SOX11 SOX12 SOX14 SOX2 SOX21 SOX3 SOX4 SOX5 SOX6 SOX9 SP9 SPAG16 SPAG5 SPARC SPART SPATS2L SPC24 SPC25 SPECC1 SPINT2 SPOCK1 SPOCK2 SPOCK3 SPRY1 SPSB4 SQSTM1 SRGAP1 SRI SRRM4 SRSF2 SRSF3 SSX2IP ST18 ST8SIA3 ST8SIA4 STK33 STMN2 STMN4 SULF2 SVIP SYNDIG1 SYNE2 SYNM SYPL1 SYT1 SYT11 SYT2 SYT4 SYT6 TAC1 TACC3 TAGLN3 TCEAL2 TCEAL9 TCF12 TCF3 TCF4 TCF7L1 TCF7L2 TCIM TEAD1 TENM1 TENM2 TENT5A TFDP2 TGIF1 THSD4 THSD7A TIMELESS TIMP1 TIMP3 TJP1 TKT TLCD3B TLE1 TLE4 TLK1 TMBIM6 TMED5 TMEFF2 TMEM123 TMEM256 TMEM97 TMEM98 TMOD2 TMPO TMSB10 TMSB4X TMX1 TMX4 TNC TNFRSF1A TOP2A TOX3 TP53I3 TPD52 TPM4 TPP1 TPT1 TPX2 TRIM5 TRIP6 TRMT9B TROAP TRPC4 TSHZ2 TSPAN12 TSPAN18 TSPAN3 TSPAN6 TSPAN7 TTC9B TTK TTYH1 TUBA1A TUBA1B TUBB TUBB1 TUBB2A TUBB4B TUBB6 TXN TXNIP TYMS UACA UBE2C UBE2S UBE2T UBL3 UCHL1 UCP2 UHRF1 UPP1 UQCC2 USP1 USP11 UTRN VCAM1 VCAN VEGFB VEPH1 VIM VMP1 VRK1 VSTM2A VSX1 VSX2 VXN WDR11 WEE1 WLS WNT5A WNT7A WWTR1 XBP1 XKR4 XRCC2 YAP1 YBX1 YBX3 YES1 YIF1A ZBTB18 ZBTB20 ZCCHC12 ZEB1 ZEB2 ZFHX3 ZFHX4 ZFP36L1 ZFP36L2 ZMAT3 ZNF385D ZNF521 ZNF804A ZWINT

Column: 41467_2022_34005_MOESM4_ESM.xlsx-SupFig5c-gene
Genes (1139): AASS ABCC9 ACAA2 ACAT2 ACKR3 ACOT13 ACSBG1 ACSS1 ACTL6A ADAM9 ADAMTS6 ADARB2 ADCYAP1R1 ADGRV1 AFAP1 AGTRAP AIF1L AK4 AKAP12 ALCAM ALDH6A1 ALDH9A1 ALYREF ANK2 ANK3 ANKS1B ANLN ANOS1 ANP32B ANP32E ANTXR2 ANXA5 AP1S2 ARHGAP11A ARHGAP5 ARHGEF26 ARID5B ARL4A ARL4C ARL6IP1 ARL6IP6 ASAH1 ASCC3 ASCL1 ASIC4 ASPM ATAD2 ATAD5 ATF3 ATP1A2 ATP1B1 ATP1B2 ATP2B4 ATP6V0E1 ATRAID AURKA AURKB B2M BARD1 BASP1 BAZ1A BBC3 BBX BCAN BCHE BCL11A BCL11B BDH2 BHLHE22 BIRC5 BLM BLVRB BMP7 BMPR1B BOC BRCA1 BRCA2 BTBD17 BTG2 BTG3 BUB1 BUB1B BUB3 C11orf96 C1QL4 C1orf54 C21orf58 CA12 CA14 CA2 CACHD1 CACNA2D1 CADM1 CADM2 CADPS CALD1 CALM1 CALR CALU CAMK2B CAMK2N1 CANX CARHSP1 CAST CBFA2T2 CBLB CBLN2 CCDC18 CCDC34 CCN1 CCN2 CCNA1 CCNA2 CCNB1 CCNB1IP1 CCNB2 CCND1 CCND2 CCNG1 CCSER1 CD63 CD81 CD99 CDC20 CDC25B CDC42EP4 CDCA2 CDCA3 CDCA4 CDCA5 CDCA8 CDH11 CDH18 CDH4 CDH7 CDH8 CDK1 CDK4 CDK5RAP2 CDK6 CDKN1C CDKN2C CDKN2D CDKN3 CDO1 CDT1 CEBPB CECR2 CELF4 CELF5 CEMIP2 CENPA CENPC CENPE CENPF CENPH CENPK CENPM CENPN CENPU CENPV CENPW CEP128 CEP152 CEP55 CETN2 CFAP126 CHAF1A CHD5 CHD7 CHEK1 CHGB CHRM3 CHST2 CHST3 CIB1 CIMAP3 CIP2A CIT CKAP2 CKAP2L CKAP5 CKB CKS1B CKS2 CLIC1 CLSPN CLU CMBL CMTM3 CNN3 CNTN1 CNTNAP2 COL4A5 COMMD4 COMT COTL1 CPE CPLX2 CRABP1 CRABP2 CRB2 CREB5 CRISPLD1 CROT CRYBG3 CSPG5 CSRP2 CST3 CTNNA1 CTNNAL1 CTNNB1 CTNND2 CTTNBP2 CXCR4 CXXC5 CYSTM1 DAB1 DACH1 DAD1 DBF4 DBI DCC DCX DCXR DDAH1 DDIT3 DDIT4 DDR1 DDX39A DECR1 DEK DEPDC1 DEPDC1B DERA DHFR DHRS3 DIAPH3 DIO3 DIPK1C DKK3 DLGAP5 DLL1 DLL3 DNAJC22 DNAJC9 DNER DNMT1 DNPH1 DOCK1 DOK5 DPP10 DPPA4 DPYSL3 DRAXIN DSEL DSN1 DTL DTX4 DTYMK DUSP4 DUT DYNLL1 E2F1 E2F2 EBF1 EBF2 EBF3 ECI2 ECT2 EDIL3 EDNRB EEF1A1 EEF1A2 EEF1B2 EEF1D EEPD1 EFNA5 EFNB2 EGR1 EGR2 EGR3 EIF3E ELAVL2 ELAVL3 ELAVL4 ELOVL6 EMP3 EN2 ENC1 ENKUR ENO1 ENPP2 EPB41 EPHA3 EPHA4 EPHA5 EPHA7 EPS8 ERBB4 ESCO2 EVA1B EVI5 EXOSC8 EXTL2 EZH2 EZR FABP5 FABP7 FAM111B FAM171B FAM181A FAM181B FAM241B FAM89A FANCI FAT1 FAT3 FBLN1 FBXO5 FDFT1 FEN1 FERMT2 FGF14 FGFBP3 FGFR1 FGFR2 FGFR3 FGFRL1 FJX1 FKBP10 FLNA FLRT3 FNDC5 FOS FOXB1 FOXD3 FOXM1 FOXP1 FOXP2 FRMD4B FRRS1L FSTL1 FTL FXYD7 FZD1 FZD2 FZD7 GABRA2 GABRB2 GAD1 GAD2 GADD45A GADD45B GADD45G GALNTL6 GAP43 GAPDH GAS2L3 GATA3 GATM GCSH GDPD2 GFRA1 GGCT GINS2 GJA1 GLIPR2 GLIS3 GLO1 GLRX GLUD1 GLUL GMNN GNAI2 GNG11 GNG12 GNG3 GNG5 GNPDA1 GOLIM4 GPC1 GPC4 GPM6B GPR137B GPRIN3 GPSM2 GPX8 GREM2 GRIA2 GRIA4 GRID2 GRIN2B GRN GSTP1 GTSE1 GULP1 GYPC H1-2 H1-3 H1-4 H1-5 H2AC6 H2AX H2AZ1 H2AZ2 H4C3 HADHB HAT1 HDGF HEG1 HELLS HES1 HES4 HES5 HES6 HIGD1A HIRIP3 HJURP HLA-A HLA-C HMGB1 HMGB2 HMGB3 HMGCR HMGCS1 HMGN2 HMMR HMOX1 HNRNPA2B1 HOMER3 HRK HSDL2 HSP90AA1 HSP90B1 HSPA1B HSPA5 HSPB1 HSPE1 ID1 ID2 ID3 ID4 IDH2 IER2 IER5 IFI16 IFI27L2 IFI44L IFI6 IFITM3 IGDCC3 IGF2BP1 IGF2BP3 IGFBP2 IGFBP5 IGFBPL1 ILDR2 ILK INA INSM1 IQGAP2 IRX1 IRX2 IRX5 ISG15 ISLR2 ITGA6 ITGB1 ITGB5 ITGB8 ITM2C IVNS1ABP JAG1 JAM2 JUN JUNB KCNN3 KIF11 KIF14 KIF15 KIF18A KIF20A KIF20B KIF22 KIF23 KIF2C KIF4A KIF5C KIF9 KIFC1 KLHDC8A KLHL35 KMT5A KNL1 KNSTRN KPNA2 KRT10 LAMA4 LAMP1 LAMP2 LAMP5 LAPTM4A LBR LDB2 LEPROT LFNG LGR4 LHFPL6 LHX1 LHX4 LHX5 LIFR LIMA1 LIMCH1 LIN7A LIPG LITAF LIX1 LMNB1 LMO1 LMO3 LMO4 LOXL1 LPAR4 LRFN5 LRIG1 LRP10 LRR1 LRRC17 LRRC4C LRRN1 LRRN3 LRRTM3 LSM4 LSM5 LUZP2 LYPD1 MAB21L1 MAB21L2 MACIR MAD2L1 MAGI1 MAGI3 MAGT1 MANF MAP1A MAP1B MAPKAPK2 MAPT MASP1 MAZ MCAM MCM10 MCM3 MCM4 MCM5 MCM6 MCM7 MDFI MDK MDM2 MEF2C MEIS1 MEIS2 MEST METRN MFGE8 MGST1 MGST3 MIB1 MID1 MIS18BP1 MKI67 MLC1 MLF1 MLLT11 MMADHC MMS22L MND1 MOB3B MPC1 MRC2 MSH6 MSI2 MSMO1 MSN MT-ND2 MT-ND6 MT1F MT1G MT1X MT2A MTTP MXD3 MYBL1 MYBL2 MYO10 MYO1B MYT1L MZT1 NADK2 NAP1L1 NAP1L3 NASP NAV2 NAV3 NCALD NCAPD2 NCAPG NCAPG2 NCAPH NCKAP5 NDC80 NEFL NEFM NEGR1 NEK2 NEK6 NELL1 NELL2 NENF NES NETO2 NEUROD1 NEUROD4 NEUROG1 NEUROG2 NEXMIF NFE2L2 NFIA NFIB NHLH1 NHLH2 NIN NKAIN3 NKAIN4 NKX1-2 NKX6-1 NKX6-2 NME4 NOTCH1 NPAS3 NPC2 NPTX2 NR2F1 NR2F2 NRARP NRN1 NRP1 NRP2 NRXN1 NSG1 NSG2 NT5DC2 NTM NTN1 NTNG1 NTRK2 NTRK3 NUAK1 NUCKS1 NUDCD2 NUDT1 NUF2 NUSAP1 NXPH1 OAT ODC1 OIP5 OLFM1 OLFM3 ONECUT1 ONECUT2 OPHN1 ORC6 OSBPL1A OSTC PABPC1 PAG1 PAICS PARD3B PARPBP PATJ PAWR PAX6 PBK PBX1 PBX3 PBXIP1 PCBP4 PCDH10 PCDH17 PCDH18 PCDH19 PCDH7 PCDH8 PCDH9 PCLAF PCLO PCNA PCP4 PCSK1N PCSK2 PDE1A PDGFRB PDIA6 PDLIM3 PDLIM5 PDPN PDZRN4 PEA15 PEG10 PFN1 PFN2 PGAP1 PGM2L1 PHF19 PHGDH PHLDA1 PHPT1 PHYH PI15 PID1 PIF1 PIMREG PITX2 PKIA PKM PLAAT3 PLCH1 PLIN3 PLK1 PLK2 PLP1 PLPP3 PLPPR1 PLPPR5 PLTP PLXNA2 PLXNA4 PMP2 POLD3 PON2 POU2F2 POU3F2 PPDPF PPFIA2 PPP1R14C PRC1 PRCP PRDM8 PRDX1 PRDX4 PRDX6 PREX1 PRICKLE2 PRKCA PRKDC PRMT8 PROX1 PRR11 PRSS23 PRTG PRXL2A PSAT1 PSD3 PSIP1 PSRC1 PTCH1 PTMA PTN PTPN13 PTPRG PTPRZ1 PTTG1 PTTG1IP PTX3 QKI QPRT RAB13 RAB3A RAB3C RAB8B RAB9A RAC3 RACGAP1 RACK1 RAD21 RAD51AP1 RAI14 RALYL RAN RANBP1 RANGAP1 RAPGEF5 RASD1 RASGEF1B RBMS1 RBP1 RCN1 RCOR2 REEP1 REST REXO2 RFC1 RFC2 RFC4 RFTN2 RFX4 RGMA RGMB RGS20 RHBDL3 RHOA RHOC RHOU RIPOR2 RMI2 RND2 RND3 ROBO1 ROBO2 RPA2 RPA3 RPGR RPL10 RPL10A RPL11 RPL12 RPL13 RPL13A RPL18A RPL19 RPL22L1 RPL23 RPL23A RPL26 RPL27A RPL28 RPL29 RPL3 RPL30 RPL31 RPL32 RPL34 RPL35A RPL36 RPL37 RPL39 RPL4 RPL41 RPL5 RPL6 RPL7 RPL7A RPL9 RPLP0 RPLP1 RPRM RPRML RPS11 RPS12 RPS14 RPS15 RPS15A RPS18 RPS19 RPS2 RPS20 RPS21 RPS23 RPS24 RPS25 RPS27 RPS27A RPS27L RPS3 RPS3A RPS4X RPS4Y1 RPS5 RPS6 RPS7 RPS8 RPS9 RPSA RRAGD RRM1 RRM2 RTKN2 RTN1 RTN4RL2 RUNX1T1 S100A13 S1PR1 SAC3D1 SACK1D SALL1 SAMD11 SAMD5 SAP30 SAPCD2 SASH1 SAT1 SC5D SCD SCD5 SCG2 SCG3 SCML4 SCN1A SCN2A SCRG1 SDC2 SDCBP SELENOP SEMA6A SEPHS1 SERF2 SERPINH1 SESN3 SEZ6L2 SFRP1 SFRP2 SGO1 SGO2 SH3BGRL SH3BGRL3 SH3BP4 SH3BP5 SHD SHOX2 SHTN1 SINHCAF SIVA1 SKA2 SLC16A1 SLC17A6 SLC17A8 SLC1A2 SLC1A3 SLC25A5 SLC25A6 SLC2A1 SLC3A2 SLC44A1 SLC7A11 SLC8A1 SLIT1 SLIT2 SLITRK5 SMC1A SMC2 SMC4 SMIM30 SMOC1 SNAP25 SNCA SNCAIP SNCG SNRPB SNTG1 SNX3 SOCS2 SOCS3 SORCS1 SOX1 SOX11 SOX14 SOX2 SOX21 SOX3 SOX4 SOX5 SOX6 SOX9 SP9 SPAG16 SPAG5 SPARC SPART SPATS2L SPC24 SPC25 SPECC1 SPINT2 SPOCK1 SPOCK2 SPOCK3 SPRY1 SPSB4 SQSTM1 SRGAP1 SRI SRRM4 SRSF2 SRSF3 SSX2IP ST18 ST8SIA3 ST8SIA4 STK33 STMN2 STMN4 SULF2 SVIP SYNDIG1 SYNE2 SYNM SYPL1 SYT1 SYT2 SYT4 SYT6 TAC1 TACC3 TAGLN3 TCEAL2 TCEAL9 TCF12 TCF3 TCF4 TCF7L1 TCF7L2 TCIM TEAD1 TENM1 TENM2 TENT5A TFDP2 TGIF1 THSD4 THSD7A TIMELESS TIMP1 TIMP3 TJP1 TKT TLCD3B TLE1 TLE4 TLK1 TMBIM6 TMED5 TMEFF2 TMEM123 TMEM256 TMEM97 TMEM98 TMOD2 TMPO TMSB10 TMSB4X TMX1 TMX4 TNC TNFRSF1A TOP2A TOX3 TP53I3 TPD52 TPM4 TPP1 TPT1 TPX2 TRIM5 TRIP6 TRMT9B TROAP TRPC4 TSHZ2 TSPAN12 TSPAN18 TSPAN3 TSPAN6 TSPAN7 TTC9B TTK TTYH1 TUBA1A TUBA1B TUBB TUBB2A TUBB4B TUBB6 TXN TXNIP TYMS UACA UBE2C UBE2S UBE2T UBL3 UCHL1 UCP2 UHRF1 UPP1 UQCC2 USP1 UTRN VCAM1 VCAN VEGFB VEPH1 VIM VMP1 VRK1 VSTM2A VSX1 VSX2 VXN WEE1 WLS WNT5A WNT7A WWTR1 XBP1 XKR4 XRCC2 YAP1 YBX1 YBX3 YES1 YIF1A ZBTB18 ZBTB20 ZCCHC12 ZEB1 ZEB2 ZFHX3 ZFHX4 ZFP36L1 ZFP36L2 ZMAT3 ZNF385D ZNF521 ZNF804A ZWINT

Column: 41467_2022_34005_MOESM4_ESM.xlsx-SourceTable1_Genesets-Genes
Genes (7): ABCA1 ABCC8 APOD CD24 COL4A6 GFAP SULF2

Column: 41467_2022_34005_MOESM4_ESM.xlsx-SourceTable1_Genesets-Unnamed_5
Genes (7): ABLIM1 ACKR3 AJUBA APOE CRISPLD2 CRYBA4 DDX3X

Column: 41467_2022_34005_MOESM4_ESM.xlsx-SourceTable1_Genesets-Unnamed_6
Genes (7): ADAMTS18 AREG CLU COL6A1 DCN DEDD2 DHX29

Column: 41467_2022_34005_MOESM4_ESM.xlsx-SourceTable1_Genesets-Unnamed_7
Genes (7): AMIGO2 ATF3 COQ8A CST3 DNAJB1 EIF2A IGFBP3

Column: 41467_2022_34005_MOESM4_ESM.xlsx-SourceTable1_Genesets-Unnamed_8
Genes (5): AEBP1 ATP2B1 COL6A2 DNAJB6 EIF2AK2

Column: 41467_2022_34005_MOESM4_ESM.xlsx-SourceTable1_Genesets-Unnamed_9
Genes (7): AHNAK B4GALT1 COL12A1 CPE EEF1A1 EIF2AK3 NFASC

Column: 41467_2022_34005_MOESM4_ESM.xlsx-SourceTable1_Genesets-Unnamed_10
Genes (7): ANLN B4GALT5 EIF2AK4 FKBP4 ID3 LGALS1 SORBS1

Column: 41467_2022_34005_MOESM4_ESM.xlsx-SourceTable1_Genesets-Unnamed_11
Genes (7): ATF4 BCL2A1 CD9 EIF2D GML PVR SRGN

Column: 41467_2022_34005_MOESM4_ESM.xlsx-SourceTable1_Genesets-Unnamed_12
Genes (7): B3GAT3 BCL3 CD81 FAU HDAC6 THBS1 TLR2

Column: 41467_2022_34005_MOESM4_ESM.xlsx-SourceTable1_Genesets-Unnamed_14
Genes (6): BCOR BHLHE40 FXYD1 HSF1 VCAN ZC3HAV1

Column: 41467_2022_34005_MOESM4_ESM.xlsx-SourceTable1_Genesets-Unnamed_16
Genes (5): BIN1 BIRC3 ECM1 HSP90AB1 VIM

Column: 41467_2022_34005_MOESM4_ESM.xlsx-SourceTable1_Genesets-Unnamed_17
Genes (6): ADAM12 BMP2 BRSK2 HSPA1A IRGM PRDX6

Column: 41467_2022_34005_MOESM4_ESM.xlsx-SourceTable1_Genesets-Unnamed_18
Genes (6): ADAMTS4 BTG1 CD163L1 CSMD1 HSPA1B TNFAIP2

Column: 41467_2022_34005_MOESM4_ESM.xlsx-SourceTable1_Genesets-Unnamed_19
Genes (6): ADAMTS5 BTG2 CDK10 DBI HSPA1L TAPBP

Column: 41467_2022_34005_MOESM4_ESM.xlsx-SourceTable1_Genesets-Unnamed_20
Genes (6): BTG3 CERCAM CTSB HSPA6 LGALS3 TAPBPL

Column: 41467_2022_34005_MOESM4_ESM.xlsx-SourceTable1_Genesets-Unnamed_21
Genes (5): B2M CCL2 FTH1 HSPB1 NAV2

Column: 41467_2022_34005_MOESM4_ESM.xlsx-SourceTable1_Genesets-Unnamed_22
Genes (5): CCL20 CHD5 FGL2 HSD17B4 HSPB2

Column: 41467_2022_34005_MOESM4_ESM.xlsx-SourceTable1_Genesets-Unnamed_23
Genes (5): CCL4 CHI3L1 HSPH1 NETO2 SLC1A3

Column: 41467_2022_34005_MOESM4_ESM.xlsx-SourceTable1_Genesets-Unnamed_24
Genes (6): CCL5 CLK1 CST3 ISG15 MRPL18 OLFML3

Column: 41467_2022_34005_MOESM4_ESM.xlsx-SourceTable1_Genesets-Unnamed_25
Genes (5): CCN1 CLSTN1 LARP4 NCAM2 PTGES3

Column: 41467_2022_34005_MOESM4_ESM.xlsx-SourceTable1_Genesets-Unnamed_26
Genes (6): BCAT1 CCND1 CNTN2 KCNIP4 MCTS1 RLN1

Column: 41467_2022_34005_MOESM4_ESM.xlsx-SourceTable1_Genesets-Unnamed_27
Genes (6): CCNL1 INTS11 LUZP2 MRPL1 ODC1 RPA1

Column: 41467_2022_34005_MOESM4_ESM.xlsx-SourceTable1_Genesets-Unnamed_28
Genes (7): CCRL2 CRELD1 ESD MRPS11 PLCE1 PSMB9 RPA2

Column: 41467_2022_34005_MOESM4_ESM.xlsx-SourceTable1_Genesets-Unnamed_29
Genes (7): CD44 CRISPLD2 GRM5 KCTD1 NUFIP1 PDE3B RPA3

Column: 41467_2022_34005_MOESM4_ESM.xlsx-SourceTable1_Genesets-Unnamed_30
Genes (7): ASNS CD69 CSPG4 ENOX1 PPARGC1A SERPINH1 SLC22A4

Column: 41467_2022_34005_MOESM4_ESM.xlsx-SourceTable1_Genesets-Unnamed_31
Genes (7): CD80 CSRP1 CYP1B1 RACK1 SLC1A5 TNFRSF21 VIM

Column: 41467_2022_34005_MOESM4_ESM.xlsx-SourceTable1_Genesets-Unnamed_32
Genes (7): B3GNT5 CADM2 CD83 DDB1 IL1R1 REPIN1 UBB

Column: 41467_2022_34005_MOESM4_ESM.xlsx-SourceTable1_Genesets-Unnamed_33
Genes (5): CDKN1A DHCR24 GCNT2 RPL3 VCP

Column: 41467_2022_34005_MOESM4_ESM.xlsx-SourceTable1_Genesets-Unnamed_34
Genes (6): CEBPB CTPS1 DNAJA1 IFI44 RPL3L YWHAE

Column: 41467_2022_34005_MOESM4_ESM.xlsx-SourceTable1_Genesets-Unnamed_37
Genes (5): CLCF1 EEF2 KLF5 PARP14 RPL6

Column: 41467_2022_34005_MOESM4_ESM.xlsx-SourceTable1_Genesets-Unnamed_38
Genes (5): CSF1 EEF2K KLF6 RPL7 XAF1

Column: 41467_2022_34005_MOESM4_ESM.xlsx-SourceTable1_Genesets-Unnamed_41
Genes (5): C4B CXCL10 FOSL1 GPRC5B RPL8

Column: 41467_2022_34005_MOESM4_ESM.xlsx-SourceTable1_Genesets-Unnamed_43
Genes (5): CXCL2 FKBP5 FOSL2 HIF3A RPL10

Column: 41467_2022_34005_MOESM4_ESM.xlsx-SourceTable1_Genesets-Unnamed_45
Genes (5): CXCL6 HSP90AA1 MAP3K6 RPL10L S100A6

Column: 41467_2022_34005_MOESM4_ESM.xlsx-SourceTable1_Genesets-Unnamed_46
Genes (5): HSP90AB1 OLFM1 RIGI RPL11 ZWINT

Column: 41467_2022_34005_MOESM4_ESM.xlsx-SourceTable1_Genesets-Unnamed_47
Genes (5): CDT1 DENND5A HSPA1B RPL12 SEMA4C

Column: 41467_2022_34005_MOESM4_ESM.xlsx-SourceTable1_Genesets-Unnamed_48
Genes (5): CCND1 DNAJB4 GPX3 HSPH1 RPL13

Column: 41467_2022_34005_MOESM4_ESM.xlsx-SourceTable1_Genesets-Unnamed_49
Genes (5): CDK6 DRAM1 GSR ITGB4 RPL13A

Column: 41467_2022_34005_MOESM4_ESM.xlsx-SourceTable1_Genesets-Unnamed_50
Genes (5): ACSL5 DUSP1 GADD45A KIF19 RPL14

Column: 41467_2022_34005_MOESM4_ESM.xlsx-SourceTable1_Genesets-Unnamed_51
Genes (5): DUSP2 HMGA2 LAMTOR4 LY6E RPL15

Column: 41467_2022_34005_MOESM4_ESM.xlsx-SourceTable1_Genesets-Unnamed_52
Genes (5): DUSP4 EMP1 LGI3 RPL17 UGT1A1

Column: 41467_2022_34005_MOESM4_ESM.xlsx-SourceTable1_Genesets-Unnamed_53
Genes (5): BDKRB2 DUSP5 ENDOU LIFR RPL18

Column: 41467_2022_34005_MOESM4_ESM.xlsx-SourceTable1_Genesets-Unnamed_54
Genes (5): EDN1 GADD45B LSS PLIN4 RPL18A

Column: 41467_2022_34005_MOESM4_ESM.xlsx-SourceTable1_Genesets-Unnamed_55
Genes (5): EFNA1 MAPK8IP1 RPL19 SPHK1 TSPO

Column: 41467_2022_34005_MOESM4_ESM.xlsx-SourceTable1_Genesets-Unnamed_56
Genes (5): ANGPT1 EGR1 MGLL RPL21 SOCS3

Column: 41467_2022_34005_MOESM4_ESM.xlsx-SourceTable1_Genesets-Unnamed_57
Genes (5): CAMK2D EGR2 MICALL2 RPL22 TGM2

Column: 41467_2022_34005_MOESM4_ESM.xlsx-SourceTable1_Genesets-Unnamed_58
Genes (5): EGR3 MT3 RPL23 SLC43A3 TENM2

Column: 41467_2022_34005_MOESM4_ESM.xlsx-SourceTable1_Genesets-Unnamed_59
Genes (5): EHD1 FBLN5 MYL11 RPL23A SHISA6

Column: 41467_2022_34005_MOESM4_ESM.xlsx-SourceTable1_Genesets-Unnamed_61
Genes (5): ETS2 NDRG2 PSMB8 RPL26 THBD
